Paper: PMC10987538
Gene lists read by software from the paper's tables and supplementary files (Rummagene). Names were converted to human gene symbols, whatever the organism studied; row order is not kept.

Column: 41467_2024_46277_MOESM1_ESM.pdf-1-Unnamed_1
Genes (9): ALKBH8 ELOVL2 HSD17B4 MTMR6 OTUB2 RNF181 TNFRSF9 TRAK1 TUBB4B

Column: 41467_2024_46277_MOESM1_ESM.pdf-2-Unnamed_1
Genes (37): ABT1 ANKS1B ATXN2L BCR BPHL BUB3 CADM1 CNTN3 CRHR1 ECHDC1 FAM13A FOXN2 FURIN ITGAV MAP2 NDRG1 NME7 NPAS4 PAX4 RABAC1 ROBO2 RSF1 RSRC1 SATB1 SH3RF3 SLC39A8 SNTB2 SOX6 ST3GAL3 TRIM36 TTC28 TUBA1B TUBB TUBB3 TUBB4A VANGL2 WASF3

Column: 41467_2024_46277_MOESM1_ESM.pdf-2-Unnamed_2
Genes (38): ABT1 ANKS1B ATXN2L BCR BPHL BUB3 CADM1 CNTN3 CRHR1 ECHDC1 FAM13A FOXN2 FURIN ITGAV MAP2 NDRG1 NME7 NPAS4 PAX4 RABAC1 ROBO2 RSF1 RSRC1 SATB1 SH3RF3 SLC39A8 SNTB2 SOX6 ST3GAL3 TRIM36 TTC28 TUBA1B TUBB TUBB3 TUBB4A VANGL2 WASF3 XK

Column: 41467_2024_46277_MOESM1_ESM.pdf-4-Unnamed_1; 41467_2024_46277_MOESM1_ESM.pdf-4-Unnamed_2
Genes (24): ADNP ANK2 ANKRD11 ARID1B ASH1L CHD2 CHD8 CTNNB1 DEAF1 DSCAM DYRK1A FOXP1 GIGYF1 GRIN2B KDM6B KMT5B MED13L POGZ PTEN SCN2A SHANK3 SLC6A1 SYNGAP1 TLK2

Column: 41467_2024_46277_MOESM1_ESM.pdf-5-Unnamed_1
Genes (9): CUL1 GRIA3 GRIN2A HERC1 RB1CC1 SETD1A SP4 TRIO XPO7

Column: 41467_2024_46277_MOESM1_ESM.pdf-5-Unnamed_2
Genes (10): CACNA1G CUL1 GRIA3 GRIN2A HERC1 RB1CC1 SETD1A SP4 TRIO XPO7

Column: 41467_2024_46277_MOESM1_ESM.pdf-7-Unnamed_1; 41467_2024_46277_MOESM1_ESM.pdf-7-Unnamed_2
Genes (5): ABCA1 ABCA7 ATP8B4 SORL1 TREM2
